Paper: PMC10552704
Source: Rummagene, which extracts columns of genes from supplementary tables. Genes are given as human symbols even where the study used another organism, and not in the table's order.

Column: crc-23-0236.nxml--Mutations
Caption: be impacted by the increased activity of each of the ancestry-specific hypoxia response TFs (**Table 4**)  Top DEGs upregulated under hypoxia in EA and AA TNBC cell linesSymbolMAGI1SMG6DAAM2DPP9CDCA2SSH1C3orf18ITPR2FRMD6KRTAP2–3Top 10 DEGs from DARs in Promoter Regions Upregulated in AA under HypoxiaZDHHC1ADAP1CRYBG2CRISPLD2MBCBLCSPECC1L-ADORA2AC1orf116KIFC3CNKSR1
Genes (6): BRCA1, CDKN2A, PTEN, NF1, BRAF, KDM6A

Column: crc-23-0236.nxml--Upstream_Regulator_Analysis_using_TCGA_RNA-seq_Data
Genes (47): CLOCK, SREBF1, JUNB, BACH2, NR4A2, TP53, CUX1, ETV3, FOSL1, STAT3, TBX21, HOXA10, GATA3, EGR1, NR3C2, JUN, BATF, SP3, POU4F1, PRDM1, FOS, KLF6, ESR2, POU2F2, CTCF, FOXA1, ETV5, TP63, FOXP3, REST, TFAP2A, MNT, SMAD3, RARA, BHLHE40, TCF3, EOMES, IRF9, SRF, EGR2, TCF4, IRF8, ESR1, MYF6, MSC, SREBF2, PAX5

Column: crc-23-0236.nxml--Top_10_DEGs_from_DARs_in_Promoter_Regions_Upregulated_in_EA_under_Hypoxia
Genes (18): DAAM2, C1orf116, DPP9, SSH1, MAGI1, CRYBG2, CDCA2, SMG6, ZDHHC1, FRMD6, CNKSR1, C3orf18, CRISPLD2, ITPR2, KIFC3, MB, ADAP1, CBLC
